Source: Rummagene, which extracts columns of genes from supplementary tables. Genes are given as human symbols even where the study used another organism, and not in the table's order.

Genes (96): ATF3, BATF, BCL11A, BCL3, BCLAF1, BHLHE40, BRCA1, CEBPB, CTCF, CTCFL, E2F4, E2F6, EBF1, EGR1, ELF1, ELK4, EOMES, ESR1, ETS1, FOS, FOSL1, FOSL2, FOXA1, FOXA2, FOXP2, GABPA, GATA1, GATA2, GATA3, GATA4, GATA6, HAND1, HAND2, HEY1, HNF1B, HNF4A, HNF4G, IRF1, IRF3, JUN, JUNB, JUND, KLF5, LEF1, MAFF, MAFK, MAX, MEF2A, MEF2C, MXI1, MYC, NANOG, NFE2, NFKB1, NFYA, NFYB, NR2C2, NR3C1, NRF1, OTX2, PAX5, PAX6, PBX3, POU2F2, POU5F1, PRDM1, REST, RFX5, RXRA, SIX5, SMAD1, SMAD4, SNAI2, SOX17, SOX2, SP1, SP2, SPI1, SREBF1, SRF, STAT1, STAT2, STAT3, TAL1, TCF12, TCF4, TCF7L2, THAP1, USF1, USF2, YY1, ZBTB33, ZBTB7A, ZNF143, ZNF263, ZNF274
Column: pgen.1006883.s027.xlsx-Sheet1-TF; pgen.1006883.s028.xlsx-Sheet1-TF
Caption: elements on HERV/LTRs by evaluating 519 ChIP-Seq datasets of 97 sequence-specific TFs (S1 and **S8**)  ChIP-Seq datasets used in this study.(XLSX)  Click here for additional data file

Genes (25): EOMES, GATA1, GATA2, GATA4, GATA6, JUNB, JUND, MAX, NANOG, NFE2, NFYA, NFYB, OTX2, SOX17, SOX2, SPI1, SRF, STAT1, STAT3, TAL1, TCF4, USF1, USF2, YY1, ZNF143
Column: pgen.1006883.s022.docx-0-TF
Caption: We examined TFs in which large fractions of TFBSs were occupied by HERV-TFBSs (**S3 Table**)  Proportions of HERV-TFBSs in the entire TFBSs in respective TFs.Results of unique-read TFBSs are shown. Top 25 TFs with respect to proportions of HERV-TFBSs are shown. TFs in which TFBSs overlapped with HERV/LTRs at least 1,000 times are shown.(DOCX)  Click here for additional data file

Paper: PMC5529029
